Paper: PMC12422163
Source: Rummagene, which extracts columns of genes from supplementary tables. Genes are given as human symbols even where the study used another organism, and not in the table's order.

Column: v1.xml-Table_3-Notation
Genes (5): C2, C3, C4A, C5, C6

Column: v1.xml-Table_7-Criteria_s
Genes (5): C3, FUT1, MLC1, SLC7A4, THPO

Column: v1.xml-Table_7-Unnamed_3
Genes (5): C4A, FUT1, MLC1, SLC7A4, THPO

Column: v1.xml-Table_7-Unnamed_4
Genes (5): C5, FUT1, MLC1, SLC7A4, THPO
